Paper: PMC12142938
Gene lists read by software from the paper's tables and supplementary files (Rummagene). Names were converted to human gene symbols, whatever the organism studied; row order is not kept.

Column: 12943_2025_2359_MOESM2_ESM.docx-1-Gene
Genes (18): ALDH1A1 CAP2 CD274 CD276 CD44 CD47 CDH1 GAPDH GNAO1 IFNGR1 IFNGR2 NANOG NOS1 PLCD4 POU5F1 PROM1 SNAI1 SOX2
